Paper: PMC8464523
Source: Rummagene, which extracts columns of genes from supplementary tables. Genes are given as human symbols even where the study used another organism, and not in the table's order.

Column: v1.xml-Table_1-Gene
Genes (17): OPA3, SUCLA2, DNAJC19, ATPAF2, CLPB, ECHS1, TIMM50, SERAC1, LYRM4, AGK, NFS1, ATP5F1E, HACE1, TMEM70, HTRA2, POLG, CPS1
